Paper: PMC11997449
Source: Rummagene, which extracts columns of genes from supplementary tables. Genes are given as human symbols even where the study used another organism, and not in the table's order.

Column: fimmu-16-1534766.nxml-Table_5-Tumor-Associated_Antigens_TCRs_specificities
Genes (16): AKAP13, APBB2, ATP6AP1, BST2, CDK4, FNDC3B, GALC, GANAB, GNL3L, IGF2BP2, INTS1, KAT6A, LCP1, MAGEA6, NRAS, NSDHL

Column: fimmu-16-1534766.nxml-Table_5-Unnamed_1
Genes (14): OR14C36, PABPC1, PGM5, PLA2G6, PLXNB1, SEC24A, SF3B1, SMARCD3, SREBF1, ST6GALNAC2, TKT, TRPV3, TRPV4, WT1
